Paper: PMC4767427
Gene lists read by software from the paper's tables and supplementary files (Rummagene). Names were converted to human gene symbols, whatever the organism studied; row order is not kept.

Column: MBO3-5-070.nxml--Kit_no; MBO3-5-070.nxml--Unnamed_0
Caption: pig fecal and one ileal digesta sample (Table 1, Fig. 1). We applied approximately **2**  Yield and purity of extracted DNAYieldaK1K2K3K4K5K6K7K8K9K10K11K12K13K14K15K16K17K18K19
Genes (13): KRT9, KRT7, KRT10, KRT5, KRT16, KRT14, KRT4, KRT17, KRT15, KRT19, KRT18, KRT1, KRT3
